Paper: PMC11949989
Gene lists read by software from the paper's tables and supplementary files (Rummagene). Names were converted to human gene symbols, whatever the organism studied; row order is not kept.

Column: DataSheet1.docx-0-Target
Genes (43): ABCB1, ACHE, ADRA1A, ADRA2B, BCHE, BRD4, CHRM1, CHRM5, CSF1R, DRD2, ESR1, ESR2, GRM1, HTR1A, HTR2A, IDO1, LRRK2, MAPK1, MMP9, MPO, MTOR, NOS2, NOS3, NTRK1, PDE4A, PDE4B, PDE4D, PDGFRB, PIK3CA, PIK3CB, PIK3CD, PIK3CG, PREP, PTGS2, RPS6KA3, SCN1A, SCN2A, SCN5A, SCN8A, SIGMAR1, SLC6A3, SLC6A4, TBK1
